Source: Rummagene, which extracts columns of genes from supplementary tables. Genes are given as human symbols even where the study used another organism, and not in the table's order.

Genes (1263): TMEM242, ZNF829, SLC25A20, SARNP, APOO, ATP9B, NDUFB5, TAPBP, FNDC5, C1orf122, TXNL1, TCF7L1, ZNF41, PSMD14, ATG3, PIGT, ECH1, SDHAF4, SAT2, AP2A2, HMBS, FAM174A, MMP14, C12orf57, ACOT13, SUCLA2, PHAX, MRPS15, ATP5PF, SIVA1, ANKRD36, ZBTB49, ZSCAN26, AGMAT, SMG6, INTS3, KDM5B, GNMT, DIABLO, GFRA4, CS, TAF13, PRADC1, SOD1, LCMT1, NUDT9, BPGM, FHL2, KBTBD12, POLB, ZNF300, MAGEE2, ATP5ME, MFF, TFDP2, PBXIP1, SLC38A7, CNOT6L, NDUFA8, CRK, LIPT2, COX7A1, MRM3, MRPL13, SCAF4, MYO9B, ZNF165, OR2G2, ARMCX4, PATL2, DYNC1LI1, CTDSP2, PIBF1, FABP6, ATRAID, MRPL35, COQ5, MRPS18A, DGAT2, TRMT13, NDUFA6, LHFPL6, GJA1, CDC25B, POLR2F, FNBP4, GK3, MSL1, ADGRD2, SMG8, ZNF337, AMBRA1, CLIP3, WAS, MRGPRF, DEPP1, ERLIN2, GPATCH3, NUDT6, PRPH, SMCO1, PSEN2, H3C6, ATP5MJ, DOP1B, CENPP, TJAP1, POLR2I, BCCIP, FDX2, AKT1S1, TIMM13, CHST11, AKR1B10, HROB, GLRX5, MRPS16, GSTA4, SLC25A26, MORN2, CRH, FAM76A, PHF13, SMIM43, MT1E, TMEM89, DCTN4, TMEM38A, GDI1, SMARCA4, UBE2I, UBE2K, AIMP2, RAMAC, GLIS2, RPL22, SF3B1, FZR1, SDHAF2, MALSU1, CMC1, CHAF1A, PAWR, SHISA6, CALM2, PMPCB, HJV, C1D, GPR171, SCOC, TMEM160, NARS2, C1orf116, TRMT61B, AFDN, CEP170, ZNF283, RNF213, AP1M1, PIN1, DNAJC15, RGCC, ELK4, RUNX3, GPR143, DNAJC30, SCAMP1, MRPL18, KYAT1, NMNAT1, MRPL48, LNX1, NDUFA12, PDIK1L, IMMP1L, FKBP3, SLC25A40, IKBKB, TEFM, ETFDH, H1-1, GGA1, MRPL16, C15orf61, BPNT1, SNRNP25, OXSM, ODAD3, PEG10, ZNF513, TMEM14C, ZFP36L2, TCP10L, KCTD19, SEMA6C, EAPP, DMTF1, DIP2B, DMAC1, SLC25A24, PYGM, ZNF503, SNRPD3, ATP5MC3, TKTL2, COX4I1, LSM5, ZNF287, MRPS21, ARL14EP, MRPS14, GLCE, SHLD1, ZNF641, NDUFS8, RENBP, UQCRB, R3HCC1L, GGT6, IL20, CUTA, INSIG2, TRANK1, CSTF2T, OTUD5, SPATS2, GPATCH8, STAM2, RPL38, C22orf15, SF1, ANKRD11, YEATS4, TADA1, MPRIP, ZIK1, FAU, SYVN1, KRTAP10-2, CCAR1, VSTM2B, CDH13, ARNT, VCF2, DTX1, APOL6, KCNT2, ANAPC11, PHKG1, DLAT, PCED1A, BLVRB, PLEKHJ1, KHSRP, GAS6, NAB1, AFF3, SIGLEC6, RARS1, MIX23, MRPS31, TSPAN12, PSME3IP1, PCCB, GALNT15, SLC25A5, ZNF830, PHB1, DLST, GRHPR, VBP1, VDAC3, THUMPD3, EEF1G, RCHY1, MCCC1, INSYN1, DNAJC7, MMADHC, SKIC3, CC2D1A, LKAAEAR1, BATF, BAIAP2, FURIN, UBE2E1, SMG5, GTF2H5, HINT3, IST1, PGAM2, CREG1, TSG101, GNPAT, LRPPRC, GIN1, MAPKAP1, SLC27A6, DOCK3, DOCK1, TTC1, NDUFS2, PDE1C, DNAH1, MRGPRD, CTC1, PAQR3, COXFA4, NNT, BLVRA, SKI, TCEAL8, TOMM40L, NIPAL2, NDUFB3, KCNQ1, EEPD1, SH3GLB2, NCK2, RAB22A, MRPL20, HSPA9, COPS4, DLD, ARMCX2, C6orf136, SMG9, NFYA, ACVR2A, MRPS22, PSMB2, RPL26L1, CSF1, MYL3, MEAK7, COQ3, REST, TEX29, COX7A2L, DDT, BAZ1A, VWC2, RFX4, NONO, CEP20, MRPS23, RBP1, CEP83, OCEL1, COA3, PPP1R7, SZT2, PRKCSH, NALF2, IER3IP1, PRKAG1, CZIB, ADAMTSL4, UQCRC2, WDR86, METTL5, RNF114, CPNE3, MRPS17, ANAPC15, NDUFC1, AIG1, TEAD1, EIF4A2, SRRM2, TNNC1, SUCLG1, ZNF251, PDZD9, SLC18A3, MDC1, SMIM8, BEST2, MAGI3, HMGN5, HMBOX1, KPNA3, RPL39L, PCF11, RPA4, DIS3L, RAB1B, FARS2, PIN4, H2AC20, SPTLC1, SLC2A14, RFC3, MRTFA, TMEM151A, C19orf33, SLIRP, GRSF1, ZC3HC1, ARLN, SLC25A14, ATF7, SAP18, TMEM176A, THAP1, PSMB6, HKDC1, SCP2, ZDHHC2, CBX5, HINT2, MRPL57, USP16, MCEMP1, HOGA1, SKIC8, NHLRC1, ATF6B, CMKLR1, FNTA, WIPF1, DUSP28, KCNJ13, EPB41L4A, MIDEAS, LAMTOR5, LEP, ITGAE, GATA2, S100A2, RWDD2B, ZNF26, EEA1, PGAP6, B4GALT6, TUBA3E, ASB8, FABP3, CEL, YAP1, PTX4, PSMC3, TM6SF1, KLC2, ANKRA2, CRIM1, WDR83OS, ZNF592, H1-2, TIAM2, CYC1, TIMM22, FH, PHF12, INPP5J, GNRH1, UROD, SIAE, MBD1, SUGCT, COX6B1, RFX2, SMOC2, SMC1A, LYSET, MRPL21, LSM8, DPY19L1, CALM3, ZNF669, STXBP1, CDC26, AAMP, RNF7, ATG101, SNX3, ADAT2, PGS1, ZNF451, RASGRP2, CNOT7, PRSS16, WDR62, SOS1, ATP5MG, DST, ZNF684, ATP5PB, PCID2, UQCRQ, EPM2AIP1, STXBP2, RFK, EXTL3, TMLHE, GAB2, TRIM56, NUDT16, ACADM, EMC4, PTPRM, HMGCS1, GRIA1, OPA1, HIGD1A, ASF1A, COQ7, SLC36A4, MKKS, MPC2, DSTN, ELP5, DLK1, POMP, ARID1A, BRD4, BRK1, AVPR2, KGD4, NDUFB1, TRDMT1, TRPC1, CFAP126, DHCR7, COQ10A, TMEM94, PRKCZ, TMEM230, COPS3, CKMT2, ADCYAP1R1, MRPL22, DCTN6, ARHGAP17, CDK5, MBD6, CAVIN1, PDHB, NTN3, SAYSD1, ZNF234, RPS14, DNAAF2, UHMK1, ASF1B, NFKBIZ, BLCAP, ZNF749, CFAP45, TFDP1, PLXNB2, SH3BP5L, SLC10A4, EMC2, ACP1, POF1B, MPC1, LAMA5, SUB1, HCCS, KLHL2, SRRM4, COX8A, TFB1M, PTPMT1, GTF3C4, ZNF605, ZNF530, NDUFB6, COA6, ATP5PD, FRMPD4, RBM33, BTG1, METTL18, FAM20A, NOX4, RNF40, TACR1, UBR5, PTRHD1, KIAA1549, TNNC2, PCMT1, MTF1, DYNC1I2, NUP37, ZNF418, AMPH, PTCH2, MRPL11, SRSF11, TSNARE1, ACAD9, PTPN13, SELENOK, HDDC2, GHITM, ATP9A, SARS2, ABCB9, MYNN, MYL5, PRR14, CBLB, LCN6, DHPS, NET1, CIAO2A, CCKBR, DECR1, IL5, OCIAD1, TTC22, ARMCX3, PHETA1, ATP5F1B, SLC25A3, ARID4B, ATP5F1A, IMMT, CRLF1, MRPL58, CCDC125, TSN, HPS1, CAPN6, DOCK6, KSR1, CEMIP, ORC4, TBCB, CUL3, ITPRID2, C1RL, YOD1, GLRX2, COA1, TIGIT, MPL, KMT2A, SLC25A4, RGS14, IMP3, ZNF267, ZNF79, SCTR, BAZ2A, PRPH2, MYL7, PLEKHO2, FRMD3, ADAMTS2, MRPS27, FBXL5, SMIM30, APPL2, MRPL19, COX6C, AVL9, LTAP1, ZFP36L1, HBB, SLC30A9, CCDC51, HSP90AA1, VIPR1, IRAK1BP1, GTF2F2, GLOD4, L3MBTL1, EIF3M, ASB5, MDH2, CUL2, TRAPPC3, PSMA6, NADK, TIMM21, ADGRL1, COX14, DKK2, TSR2, METTL25, NUDT8, RAB3A, REPS1, CYP46A1, EXTL1, KLF4, FKBP4, MYOC, ACOX2, BOLA3, NOL7, ATP13A1, CAB39, TTC14, KCTD9, HSPA4, RALGDS, AURKA, INVS, ZDHHC4, KASH5, CSNK2A3, NDUFB2, KIF5C, SPRED3, IFT81, NDUFS6, RARRES2, SDHB, INTS1, SGSM2, CSTF1, UPF1, GDE1, SLC9D1, TARDBP, PRRC2B, SUOX, YY1, KCTD12, KRABD5, TMEM203, CAPZA2, FAM168B, TACO1, PPID, NRDE2, RNF111, TIMMDC1, ERP29, ZCCHC3, MRPL47, EXOC4, DCTN3, MRO, COPS7B, SLC2A3, SLC7A2, ARRDC3, KIAA1586, RPP25L, NCOA4, IFI27, BMP5, CNOT3, DUSP7, LSM1, SCARF1, NDUFS5, HS3ST5, RPL3, MTX2, RBM34, RTF2, GUF1, SF3B6, ITGA11, TMEM101, SWAP70, CACYBP, PDE3A, PRKAR2B, EPM2A, KDM4C, PRDX5, ZNHIT3, TBK1, PRH2, TIPRL, SMIM5, PTCD2, UBB, KCNN2, IAH1, ATG13, NDUFAF5, PCBD2, TUBA8, DACT2, IL17RA, COX7C, ACTR6, HDHD5, SPEN, SMPX, LYRM2, CYP2D6, ZNF219, CMIP, ZNF705A, ANAPC13, KCNA2, BCS1L, IDH3B, LSM4, MRPL44, NDUFS1, DCUN1D5, JPH3, SEC62, METAP1D, MMUT, ZNF616, ZNF93, LYPLAL1, TSFM, NDUFAF1, HAX1, PCCA, AIFM1, SC5D, RGS9BP, NBR1, DMGDH, NUDT22, CCDC68, NCOA7, RBM25, STAT1, ACTC1, SETD9, ALDH3B1, MRPL24, WWC3, AMMECR1L, OMG, HECTD2, ARGLU1, VSTM4, AFAP1, GOT2, SGK1, TRPT1, QRSL1, TSEN2, MYO5A, GTF3A, NTPCR, MAPK14, MRPS7, ST3GAL2, ARL3, SLC67A1, CDK12, MFSD11, TRAPPC13, MBNL3, BCKDHB, TMEM220, MRPL40, IGSF5, LAMA2, UQCC2, LMBRD2, CHTOP, CABLES2, MRPL27, FIGNL1, EXO1, NUDT2, C17orf75, ZNF486, COX5B, PARK7, PEX39, SMU1, NDUFS4, DACT3, EIF3K, EPDR1, GUCA1C, PLCD3, SYCP3, CP, GRPEL2, MED31, CHD7, LYPLA1, LYRM7, SELENOW, ZBED4, ATP5F1C, SLC25A30, UQCC1, CASC3, NDUFS3, UQCR10, HDHD2, C2CD2L, RAP1A, EPB41, VDAC1, UBE2G2, KHDC4, MRPL33, NTRK3, FFAR4, CRLS1, TIMM17B, EPS8L2, MATN2, TMEM60, PAXIP1, NDUFA2, CRAMP1, COX18, ZSWIM1, IL18BP, COX5A, EDN1, CNTROB, EIF4E, SMARCA1, YWHAG, TAF6, TMEM14B, OSBPL11, PPP4R2, ABCA3, ZNF517, TMEM255B, KANSL1, RAD51C, SOD3, TMEM126A, WDR11, CCNO, MTCH2, MGST2, NUDT7, SLC8A2, PDHX, TMEM18, ZNF598, ZNF83, TROAP, PSMC2, NOL4L, RBM17, MTMR12, RMDN1, ISCA2, PSMC6, BIRC7, BRD3, NUP153, NDUFA11, YIPF5, OARD1, UBALD2, NR0B1, LIN7C, MTMR3, NLRP9, OXA1L, HSD17B8, GTPBP8, GPR183, ATP6V1D, ATP5PO, KMT2E, NANP, BRICD5, ANKRD52, OR1N2, FYN, ING3, PTPN23, ZBED3, ETFA, CUL4B, ACSL3, ATXN7L3B, HEBP1, NFU1, RAB13, C1QTNF9B, CYCS, SH3BP1, C15orf40, TAMALIN, COPZ2, LANCL1, GTF3C6, AGL, HS2ST1, RTN4IP1, ACAT1, ZNF609, TRABD, HPF1, CHERP, CACNB1, PIGP, PHF8, RBMX2, HSBP1, RIOX1, TUSC3, VPS36, PDLIM2, ZNF646, RBMS1, CUL5, UQCC5, MANBAL, CHST10, HSPA6, HIGD2A, MRPS30, NSA2, DBI, SMYD3, GMCL1, CNPY1, NDUFV2, MRPS35, POLR3K, EEF1A1, KRTAP12-2, ISCA1, ATN1, PABPC3, ANTXR2, GGPS1, GPN3, UQCR11, NDUFAB1, LAMTOR3, PIKFYVE, CD207, MTIF2, DNAAF10, AFG1L, IFT122, RGS7BP, NGRN, OLA1, MRPS18B, GLT1D1, THOC1, HSCB, ASB7, LMBR1L, GLUD2, PSMA4, MRPL53, BTAF1, PLA2G2A, NNMT, ACVR2B, TMEM141, LANCL2, ATP6V1E1, LRCH3, CHCHD7, VGLL3, MAFG, NUPR1, MICU1, ZCCHC8, UIMC1, ZNF416, LUC7L, SNAP23, ALDOC, PMVK, PELI2, GEMIN8, TSEN15, CISD1, SDHD, COPS5, IFTAP, QNG1, GOT1, LRRC19, ODF2L, CD200, UQCRH, CTDSPL, MRPL30, USE1, TMEM186, FCMR, DHRS11, MAD2L1BP, TIMM10, SNRPC, ADCK5, COX7A2, LCNL1, PTGFRN, CYB5B, ARL6IP5, PHF21A, UBA3, COX17, NFAT5, TP53I3, H1-4, CRIPT, MRPL34, GEN1, TNFRSF14, MROH8, DNAJC19, LSM3, ZNF350, TMEM182, EP300, ANKRD2, COPZ1, NDRG2, EI24, AHSA1, COMTD1, DCP1B, BZW2, MRPL39, ZNF564, COA7, TMF1, ADH5, RNF24, COMMD2, BACH1, ATP5MK, CEP43, MRPL45, KLHDC10, PPFIA3, MLH1, ARFGAP1, MGMT, HS1BP3, PSMB7, NSDHL, SETD5, INTS6L, L3MBTL3, SLC25A46, KMT2C, HINT1, GPR179, MRFAP1L1, SENP8, ZNF208, NTHL1, APOOL, SUPV3L1, PUF60, FITM1, ALKBH7, ERMAP, GHRH, FAM167B, DIPK1A, ATP6V0A1, WDFY3, ZNF48, EMG1, PTPRT, PTS, YARS2, COMP, GON7, NDUFB4, LMBRD1, LENG8, MRPL41, HEBP2, EGFR, PARP2, RCAN2, ZNF665, QARS1, NDUFA1, PHKB, MYOZ2, SMDT1, GIGYF1, TCF15, BCAS2, TUBGCP6, MRPS26, FAM229B, GSTK1, GTF2I, BROX, ZZZ3, FAHD1, TMEM184C, MRPL51, AP1G2, NDUFAF4, ZCRB1, ZNF426, B4GALNT3, PIM2, UNC50, HSD17B4, ROMO1, OR7E24, PTGIS, PRCC, NDUFB8, FASTKD1, MOV10, ISOC1, TP53INP2, CHCHD1, L2HGDH, CX3CR1, GGA3, CACNA1C, NDUFB9, HNRNPH1, MDH1, UFL1, PRICKLE3, PPCS, GAS7, TFAM, CRADD, BTBD6, ACAA1, MRPS10, SLC25A33, PABPC1, CSGALNACT1, NDUFA9, SDHAF3, MRPS33, PSMB5, EMC7, PFDN5, POP4, SATL1, SREK1IP1, GXYLT1, ADCK2, ZFP3, HCLS1, OXNAD1, COPS9, ADCY3, ATP5MC1, ARL1, DAND5, AHDC1, CWC15, CLSTN3, AP3D1, APOBEC3C, TOR1AIP2, RAB4A, EGF, MYH3
Column: pone.0315582.s005.xlsx-Sheet1-Supple_Tab_2_Key_module_genes; pone.0315582.s006.xlsx-Sheet1-Unnamed_2

Genes (959): TTYH2, FMOD, KCNK1, SPP1, HLF, KXD1, PDK4, IL1R1, GNL3, EBF3, CYB5D1, HEATR5B, ACAT1, MRPS14, POR, ZNF181, GJA5, HBB, ATP1B3, AIG1, CYREN, CARM1, MYBPC3, MRPS10, RGS5, NIPSNAP2, H1-1, ZNF552, SDAD1, ADAMTS4, SLC2A4, LPAR3, GCA, PTPRE, HDGFL3, PTGFRN, TRIB1, ACTN1, DNAJB1, LSMEM2, NOD1, RIPK2, GRAMD4, MYH9, MPPED2, MPEG1, ATP1A2, MYH7B, ARG1, ZFP36, RGS6, INSYN1, PHB1, TMEM182, MARCHF3, CMC2, SLCO5A1, SNRPC, CCL18, COX7A2, HNRNPF, DGLUCY, RAB3A, FXYD5, ALDH1A1, LTBP2, PPP3CA, DAP, ADGRG1, PPARA, ICAM1, DLAT, SRXN1, ABLIM2, CST7, PLA2G2A, ASRGL1, SQOR, FSD2, ASCC2, GIN1, CAT, IP6K2, PRPF19, MLH1, MYL7, TFPI2, ETS2, RAB15, COQ3, STRADB, MT1M, SERPINE2, FGF12, USP2, DISP1, CYP4B1, IL33, HINT3, DET1, MTSS1, RAB31, FLOT2, RARRES1, BCL11A, HAS2, NPC1, PIK3R1, IFI16, PNRC1, SH3RF2, PDE1C, GRAMD1B, MSMO1, NPPB, H3C6, CYYR1, PPP1R3A, MAP3K3, IMPDH2, ATP5MC1, ANGPTL4, TUBA3E, NEK10, ADIPOQ, PPIP5K2, TP53, ABCD2, DECR1, DNAJB9, COL12A1, APOO, FAXDC2, TC2N, TIMM21, ZNF682, LRRC1, GPR34, CCL11, SEC24D, P2RY14, SLC25A26, ACE2, SLC7A5, ZDHHC2, PRRC2B, ODC1, PTPRK, PUS7, FSTL3, CMBL, TOB1, ACKR1, TP53INP1, PDZRN3, GTF2IRD1, PAPSS2, HYOU1, HK2, SNRPG, MSN, TLN2, PLIN2, TMEM14A, NUDT7, LRRN3, RDH10, SCP2, LIFR, DNAJC19, USP54, KLHL31, EYS, BCL3, ALOX5, RNASE1, GPC4, LRRC2, ANO5, SEMA4B, ZFP3, MTIF2, FADS3, SFRP1, TOM1, TUBA8, RPA1, PGAM2, RFTN2, IL1R2, RRM2B, ACTG1, CASP4, SH3KBP1, SLC25A12, COX10, IMPA2, CLEC2B, SHC1, OSBPL6, DLK1, HES1, STC1, NAV1, CCDC141, ASB12, VBP1, DMAC1, ACOT13, SERPINA1, SLC11A1, GLCE, MRPS28, ANP32A, G0S2, PROX1, PPBP, CDK17, INSIG2, FN3K, OR51E1, TMEM176A, BCOR, BICD1, ITLN1, GRAMD1A, ISOC1, DPP4, TNFRSF1A, CSRP1, RNASE6, TMEM126A, ADCY5, TGM2, IFIT1, KIAA1217, RRAD, C17orf75, PSD3, SPATS2L, LGR4, CYC1, PM20D2, MRPS25, RNF217, HECW2, OSMR, PXMP2, IFITM1, NUPR1, ZNF521, EDN1, TIMP4, ABCC5, ATP11A, SLC50A1, ITGA3, CPM, NAV2, KLHL7, HRH2, RGCC, ANGPTL2, PYGM, MRPS33, C1QB, ENO1, MVP, RPS13, MAMDC2, MT1H, ELF3, ACSM3, CD300LG, MRPL48, APOOL, CFAP97, SAT2, MPZL2, CUTC, PITPNC1, MRPL34, PYGL, PRICKLE1, ARRDC3, STEAP1, CYBB, ITGA5, ADAMTS9, GHITM, ZNF460, RIPOR2, BHLHE40, TNRC6A, IP6K3, ARHGAP10, ZNF814, CTSH, EYA1, ADAMTS1, AQP1, ENPP2, ANGPT2, CXCL8, ST3GAL6, ATP13A3, IRF6, SSR3, ASNS, MRPS7, CD177, IGF1, RALB, BMP5, FPR1, MMP8, EBF1, ENO2, IGSF10, LPL, NHLRC2, IL1RAPL1, DPY19L2, PLCXD3, PLOD2, SLC6A6, SLIRP, ASB14, PKP2, ATP2B4, PTCH2, TOMM22, ZNF385D, DNAJC12, TMEM214, SLCO2A1, HBD, TREM1, DENND2C, PECAM1, GADD45G, EMCN, C15orf61, AQP9, SDHA, CD44, CD34, EBF2, TXLNA, HAND2, TNNT3, ASB2, RGS4, UACA, CDH13, MAPK4, PDHB, A4GALT, NPPA, HIPK1, IL15RA, PDP1, MRC1, WDR43, PANK1, BACE2, SPOCK1, SLMAP, GCSAM, F13A1, BTG2, RCHY1, SSBP3, TSPAN12, GLRX, PDPN, TNFRSF11B, NDUFB9, SYNPO2L, ARFGAP3, SH3RF1, IL4R, CSRP2, JUNB, NET1, PIP5K1B, RBP1, DDX23, COQ10A, TMED9, PROS1, S100A9, PHC2, KCNIP2, STOM, TPCN1, ANKRD1, EPB41L4B, TFRC, SACS, ENO3, PPP3CB, BTG1, STK17A, BTNL9, SPRY4, LAMTOR3, SUCLA2, MYOM1, PRELID1, PNP, UTP4, RNF10, CCL2, SRGN, AQP4, XPO6, SEMA3C, SELENOP, HVCN1, RASSF5, TMEM116, BLM, XIRP1, RPL22L1, VCAN, UQCRB, FITM2, FAM217B, MT1A, PAPPA, PAIP2B, KLHL24, PDLIM3, S100A11, COL4A1, STX11, SELE, ACACB, ADAM23, SLC20A2, CFB, SHISA3, CPNE5, ADAM19, CYP1B1, CLIC6, TMEM43, C3orf52, ERO1A, CD36, PNO1, MCTP2, LYVE1, MBNL3, SERPINH1, ITM2A, CERS6, CERK, NRBF2, PDE8B, POLR3D, PPP1R3C, ZFP36L1, LCN2, ATP5F1A, ADSS2, RBM28, NNMT, CHCHD7, GATM, IFT57, CISD1, COX17, NSDHL, LARP6, THBS1, IRAK3, CD24, PTPN1, ADPRHL1, CHRDL2, OSGEPL1, MRPS30, NDUFS4, UPP1, ALPL, NOX4, NALF2, TSPAN13, ZNF189, RGN, FITM1, CISH, EBP, LRRC8D, GPAM, SPHKAP, TRIM8, LDHA, PTBP1, ACBD5, SMYD1, ICA1, JPH1, SMPX, STX2, MRPL16, SIK2, GTPBP8, RCN1, COA1, SPRY1, PNPLA4, BEX1, APCDD1, FAM78A, GAB1, FMO2, TMEM165, PFKM, TIFA, JAK2, HIGD2A, ELOVL5, VIT, HIVEP2, PAG1, PIKFYVE, UBALD2, GNL2, CHN2, SLC25A39, TXLNB, UQCRH, EPM2AIP1, TBX5, CS, KHDRBS3, NOLC1, SMAD3, PLSCR1, TMEM88, CDKL5, ASB11, XIRP2, RBP4, LSM3, ALDOC, ATP1A1, HEY2, SEPTIN10, CCL3, FAM180A, SP110, ZNF622, RRAGD, SMYD4, BDH1, PTPRB, FBXO40, MAPRE2, LRRC10, S100A12, NR1D2, NDUFB3, GJC1, CACNB2, RTN4IP1, CA4, ARF3, C10orf71, MLLT11, B4GALT5, STRIP2, COA6, CD55, GAB2, MRPL39, ME2, SHISA5, CP, ZFX, MBD4, SLC25A27, AATF, MTHFD1L, RTN4, SEMA6D, CEBPD, CSF3R, ARL8A, EFNA1, C11orf96, STAT3, SCN7A, HOGA1, MT2A, RELL1, PROK2, H1-4, B3GNT5, KLHL38, SCD, MT1X, SELENOM, PTX3, CRIM1, FABP4, VCL, KCNJ8, NEB, DCUN1D2, AGL, NDUFC1, CA1, TACO1, ETFDH, PDE7A, AGTRAP, RWDD2B, NRIP1, PPP1R1C, SLC2A12, ASB8, LDLRAD3, TNIP2, MTARC1, NDUFA9, PDE10A, IER3, GATB, HIF3A, IFRD1, PPP1R13B, FIGN, RALGAPA2, ANXA3, KCTD10, HIGD1B, WBP1L, TCEAL9, RAB13, MS4A6A, PPP4C, BIRC3, ABHD18, FOSL2, SLC39A14, DLL4, TENT5C, COLQ, PDE8A, AIF1L, QARS1, SMIM5, SLC9C1, VSIG4, PTPN4, SLC25A40, LPIN1, RARB, SPRING1, NCEH1, DDX21, IGFBP4, ETV5, ZDHHC9, SDF2L1, FLOT1, IFITM2, NDUFS3, NFKBIZ, SERPINB1, RASSF8, RASL11A, RHOBTB2, GARS1, MAOB, RMND5A, SAT1, TKT, ARL6IP1, CCL19, CEMIP2, VNN2, S100A4, SLC41A1, NDUFB5, CNN3, VSNL1, PAQR9, PPP2R3A, CD38, TNFAIP1, KAT6B, MS4A4A, COX7B, GPNMB, MID1IP1, NT5C1A, SLC25A37, SLC29A2, GABARAPL1, GMPR, TPM3, DIAPH1, SELL, VCAM1, PTPN3, PTGIR, CA14, NSF, GUCA1C, BCL6, LMOD3, PHLDB2, AQP7, CNTNAP1, UCK2, FRMD3, YIPF1, B3GALT2, MRPS31, ISCA1, IFT122, GRB14, LRRC39, SERPINA3, ETV6, MAPKAPK2, FCN3, UGDH, DOCK4, PACS1, AKAP12, EIF1AX, INSR, MMUT, GPRC5B, SLC7A2, ZFPM2, LRRC8B, DSTN, MIDN, MID1, PPDPF, ITPRIP, SYNE1, EIF2AK3, FNBP1L, NUBPL, SLC25A30, NXPE3, SLC5A1, CH25H, PPRC1, RPL3L, COQ5, KY, CCDC146, SLC29A1, ADHFE1, C5AR1, LDLR, ATP1A3, LEO1, EDNRA, WTAP, PELI1, MLF1, ACSL1, SOD2, GCLM, EPB41L2, TRMT61B, SLC2A3, SIRAL1, CORIN, KCNJ2, GPR22, ENAM, TRPS1, AP3D1, TMT1A, S100A8, DENND4A, CLGN, MFSD1, TIMP1, YBX3, OSBPL8, HIF1A, EDIL3, CDK2, TDG, LYRM7, ZDBF2, KLHL8, SLN, NREP, R3HDM2, AAGAB, YWHAH, THBS2, PANX1, TCF21, OXCT1, DEFA4, NUP188, DGKD, NKG7, CCDC68, PGM3, RASSF4, LEAP2, NCOA4, EFEMP1, RUBCN, LSAMP, CFAP20, MFAP5, LCN6, IL1RAP, GM2A, ZPR1, HAMP, MRPL35, OLFM4, NAMPT, PUM3, IL13RA1, ELL2, CMIP, ATXN7, NR4A3, SRPRA, RABGAP1L, MXD1, EVA1C, LRRC14B, RNF122, YARS1, VDAC3, SLC25A20, CAV1, LONRF1, CHST9, CFAP126, SYCP3, SGMS2, C1QTNF1, SLC26A2, GRB10, STING1, PI15, HHATL, NDRG3, PHLDA1, TOMM34, FH, SLC27A6, KLF13, NPLOC4, TP53I3, DYNLT3, CDH11, TIMMDC1, MAP1B, FASTKD1, SGPP2, SOCS3, SELENOS, PLEKHA7, GUCY1A1, PPM1K, ST8SIA6, MCUB, HMOX1, RNF19B, FNDC3A, SDHD, SLC2A13, FYB2, ADGRF5, CAVIN4, NDUFB6, GCNT2, ATXN7L3B, MCAM, BAZ1A, IL33R, KLF12, FNIP2, PTDSS1, CPNE4, TUBE1, LXN, FHIP2B, FOLR2, CHRM2, LDB3, ANKRD2, UGCG, BCO2, CDC42SE1, RNF125, PHKA2, LIN9, MCCC1, SMCO1, TSC1, MT1G, NDUFA8, MYC, EIF1B, DAXX, HSD11B1, NDUFAB1, TNFAIP6, SMIM30, ARMCX6, PLAUR, RPGR, EOGT, SMC2, F8, ACTC1, RPP14, ADH5, TCP11L2, DHRS7C, PTRHD1, MTUS2, DEPP1, UCHL1, HILPDA, ASB15, CHI3L1, HLTF, PPIC, PTGIS, PLSCR4, YIPF2, MT1F, TMEM144, C1R, MEIS1, AKAP1, SUCO, CDCA7L, GADD45B, CCNL1, ASF1A, GJA1, FNDC5, RCL1, SERPINE1, PTMA
Column: pone.0315582.s006.xlsx-Sheet1-Supple_Tab_3_Venn_plot

Genes (1343): EIF4E, UNC93B1, BTRC, HDAC6, PLA2G4C, CANT1, SERPINA1, SEC16A, NFE2L2, ACTC1, TOR1A, PON2, DDX3X, XBP1, ELOVL2, KL, RNF19B, HTRA2, PRKAA1, ERAP1, RER1, LMNA, PRKAA2, EIF2AK1, TARDBP, JPH2, SAR1A, FKBP4, PSEN1, SRP14, PLP1, ICMT, CACNA1A, SRP72, RAF1, LSG1, TTR, YIPF5, TMEM214, HSPA1L, B2M, CD4, PCSK6, UBB, DNAJB1, PPARG, RPS27A, TMEM117, VWF, RYR2, HSPA5, GTF2I, DSP, PSENEN, NOD2, PACS2, UCP2, STAT1, INS, SP1, PREP, USE1, ACER3, SLC27A2, RASGRF2, MYDGF, CASR, RCN2, TRAM2, TNF, NAT8, CYP2B6, TRPM2, CXCL8, BCL2L10, OSBP, ERGIC3, NUPR1, YIF1B, PDIA2, CYP2A6, OMA1, GLA, TMED10, SESN2, MTTP, FOXRED2, OSBPL8, DES, SLC6A1, ECPAS, TRAPPC9, PIGH, PRKCA, CASP7, DLD, MZB1, TTF2, RNF183, TGFA, PNPLA6, ITPR2, TMBIM6, CKAP4, CDKAL1, APOB, NPC1, GPX1, VDR, MAPKAP1, SLC37A4, GABARAP, CREB3, CAPN3, COPE, TAOK3, SELENOF, YWHAE, HLA-B, UGT1A3, REEP1, CFLAR, PIK3C3, COL4A1, CYP2C19, INPP5K, PRDX6, SNAP25, TRPV1, LRIT3, IL1A, STX18, AKR1B1, ACTB, RYR1, ADAMTS13, SETD2, CARD14, CFTR, PLN, F7, AUP1, JPH4, GADD45A, ACSF3, DUOXA1, RETREG1, PSMA7, EIF2B5, CCDC47, TECR, MTHFR, TECRL, CYB5R3, SERPINA2, TMED4, MECP2, PPARA, TRAF2, MLEC, ERLIN2, MAP1LC3B, HACE1, ALPL, ESR1, MGST1, COPA, COL13A1, YTHDF2, BAG3, TMCO1, VCP, RPN1, JPH1, YWHAZ, ANK1, GLUD1, FITM2, ATXN3, YKT6, STIP1, CACNA1C, MUC5AC, PML, UFM1, PPP1R15B, CP, ABL1, SLC39A7, YOD1, CRAT, GRAMD1A, SNCA, HTR3A, KCNMA1, SCN5A, PARK7, PLPP3, TGM2, RTN1, LRP6, ELOVL1, ITGB1, CCND1, NR1H2, HERPUD1, POMP, EIF2B1, PSMD2, PIEZO1, NRG1, SEC11A, TRPM8, AGPAT2, TXNDC5, PARG, ATXN2L, STIM2, KCNE2, SELP, IAPP, SGK1, MAPT, GPR37, MIA2, SAR1B, STARD3NL, TGFB1, UGT1A6, TNFRSF10B, MOGS, ABCD4, TMCC1, DUSP19, ENTPD5, DRD1, FLT3, ATG7, SGTA, G6PC2, USO1, PTPA, NGF, TFG, RAB1A, BRAF, XIAP, ATP2C1, RPS3, RYR3, NPPB, MEF2A, GRIN2A, SLC2A4, CERS6, SLC35B1, EMC10, PKD1, PRDX5, POR, UBE2N, MET, ALG13, CCL2, SOAT2, GET4, KCNIP4, CREB3L2, PMAIP1, KEAP1, MIA3, EMC9, MYH7, SRL, GHRL, VMA12, SIGMAR1, UGT1A10, AKAP9, CASP12, CCDC88A, DMPK, KNG1, TMEM259, CTSD, DHCR7, FKBP5, ATG14, DAXX, DPM3, CLN6, GPAA1, ULBP1, TRAPPC2, ATF1, POMT2, SLC39A14, PIK3CG, TLR3, HFE, CALHM1, OXTR, CRHR2, GSTM1, CREB3L1, ITPR1, TRDN, TMEM33, AGR3, P4HB, THBS1, TXN, SVIP, ALG11, APEX1, GBF1, ADCYAP1R1, SCAPER, SEC24C, GABRA1, SNTA1, F3, NQO1, F9, PDIA5, CALM1, GPER1, UBQLN4, MYRF, THBS4, PRKD1, ESYT1, CYP2D6, BCL2L1, NAPA, EIF4G1, REEP4, SDHB, CAMK2D, KCNJ2, NDRG1, TMX3, UGGT1, FOXO1, ATF2, EGFR, CHRM3, NGLY1, SEC22C, UFD1, HSP90AA1, MCFD2, LMBRD1, STXBP1, UGT1A4, RAP1GDS1, EMC4, VMP1, LRP2, MSRB3, FBXO6, PTGS1, TXNIP, P3H4, RET, STAU1, OSBPL3, PRDX1, BSG, DELE1, ANKS4B, SEC23A, STX17, MAP2K3, POMT1, F10, FAAH, IL15RA, TLR4, EEF2, PIGT, CSTB, STT3A, E2F1, NBAS, TEX2, ACSL4, STEEP1, EMC1, MAP1LC3A, ADAMTSL1, ACP1, SHH, TRPV4, BIRC2, CRH, ACTG1, CPQ, ERO1B, TXNRD1, RINT1, BAG6, PMEL, RORA, CPT2, PRKN, ZMPSTE24, UGT1A1, SERP2, AVP, TMTC3, HCRT, ELOVL3, ELOVL5, SELENON, COL1A1, MAN1A1, RAB18, RTN4, PRKAB1, EZH2, RHBDD1, TMEM67, HSF1, FANCD2, UBE2K, HRAS, NOX4, TFRC, GPX8, G3BP1, STARD5, ATF4, PEMT, WFS1, AKT1, HACD2, CREB3L3, CAPN2, PIK3CA, FGFR3, ATP13A1, ESYT2, ADCYAP1, RPA1, DDHD1, GSR, ZC3H12A, COPB2, VKORC1L1, STING1, HSPD1, TRAPPC11, GATA1, JAK2, SHC1, VDAC1, HMOX2, PTPRC, ARF1, CASC3, CYP2C9, DAB2IP, DNM1L, FOXO3, PRKCQ, FGF21, TSC1, JKAMP, MAPKAPK2, RAB6A, SPTLC1, TSPO, CNIH4, CDK5RAP3, DNAJA1, LPCAT3, UBAC2, DLG1, AMFR, G6PD, RNF13, SQSTM1, NR3C2, DNAJB12, F2, PKD2, OS9, POMC, PLOD1, ELAVL1, SAMD8, NSDHL, VAMP7, COPB1, CASP3, GAPDH, USP19, MAPK8, RNFT1, GRIN2B, TNFRSF1A, CYP17A1, ABCG1, SGPP1, EIF2AK4, FAS, SEC62, ERLIN1, PKP2, HMGCR, SCN1A, UBC, SSR4, MUC1, TRAM1, CDK1, ANXA5, PDHB, IFNG, VMA21, SORL1, RMP64, COLGALT1, EMC7, DYNC1H1, CYP1A2, TMED9, G6PC3, GPX7, GOLGB1, APOE, TTN, VCAM1, UBQLN1, PTGIS, DNAH8, SELENOS, CAV1, EDEM3, SURF4, EGR1, RAB3GAP1, MAP2K7, UBA5, TJP1, PREB, CDIPT, CLN5, RSAD2, FBN1, ZW10, ASPH, UGT1A7, CYP19A1, LPCAT1, TREM2, NPC2, PROS1, RTN2, CHERP, CHAT, C6orf120, SCFD1, CASQ2, NCSTN, PPM1L, MSRB1, SCD, SACM1L, AIMP1, FKBP1A, NPM1, DNAJC10, CAMK2A, KCNA2, MICA, NPPA, RPS6, SSR3, CASP2, ZDHHC6, GRIA1, MATN3, MYO9A, FOS, CISD2, FMR1, SEC22A, SI, H6PD, PCNA, USP13, YY1, MTOR, BNIP1, CGRRF1, TRPC1, ZDHHC4, CYP21A2, HUWE1, KRTCAP2, LDHA, ADIPOQ, PSEN2, NLRP3, CYP3A4, PDIA6, SEC24A, MBTPS2, JSRP1, SREBF1, SRP68, SPP1, LBR, FAM120A, CYCS, SGSH, ARRB1, GDF15, CAT, USP14, BCL2, RPN2, LEP, SERP1, PDCD6, SOD1, MSRA, HSP90AB1, BCHE, MAP2K6, ATF3, SIRT1, PLOD2, COMT, BID, BRCA1, CHEK1, PRKRA, SPAG5, MAPK10, CBY1, TRIM13, BAD, MX1, GRIN1, ALG1, ATP1A1, JUN, SMN1, ELN, HACL2, SYVN1, KDSR, ABCD1, MAPK14, HMGB1, HSD17B12, MBTPS1, NR3C1, PXN, SEC23B, SERPINC1, SET, HACD3, SORT1, SEC31B, HLA-DRA, VCPIP1, TMX2, VAMP1, GOSR1, MAPK8IP1, CYP2E1, C9orf72, PRKCSH, PEF1, LAMP2, DPM1, EPHX1, DDOST, KCNE1, ABCC6, CASQ1, LIN28A, CYBB, HLA-A, TLR9, S100A9, RACK1, PRDX3, ERBB2, PGRMC1, AGTR1, SPAST, CYBA, MAP3K7, GET1, ADRB2, AGPAT1, PIGA, IGF1R, MMGT1, CD59, APP, POFUT1, PPIB, GET3, PABPC1, GOSR2, KDELR1, PTEN, PLEKHF2, APOA1, LRRK2, BCAP29, SERPINI1, STIM1, SEC61G, EMD, MOSPD2, KCNJ5, RPE65, CAMLG, SSR1, HYOU1, INSIG2, TMEM208, HERPUD2, EIF2AK2, NOS1, RFT1, DNAJB9, DMD, PLA2G4A, CDC42, CALM2, HSPA1A, TERT, CAST, LACC1, CDKN1B, DYSF, MGAT2, EEF1B2, NOTCH3, HLA-DPB1, MAP2K4, CR1, AIFM1, CLU, RNF185, MFN2, MYLK, TRAPPC4, KCNN4, PLA2G6, ATP13A2, SCP2, BAX, COMP, PIGC, VPS33A, LMAN1, LONP1, TIAL1, CASP4, SLC2A1, RPLP0, TMX1, CASP8, MAPK9, TRAPPC3, HM13, FLNB, TRAP1, C3orf52, CASP9, UFC1, ZFAND2B, CYP51A1, IL6, DAPK1, SEC23IP, YIF1A, PALS1, ACBD3, HAX1, NOS3, SEL1L, C1R, ELOVL4, SLC1A1, WWOX, CSNK2A1, IGF1, NSF, TNFSF10, FGF2, RNF5, CLN3, GABARAPL1, ZFYVE27, SRP54, FKBP14, LRRC59, IL18, CRP, CHP1, ORMDL3, DDRGK1, CLN8, RELA, TEX264, VEGFA, SERPINH1, RRBP1, PPP1CA, QRICH1, MMP2, KRAS, UVRAG, CRYAB, CYP1B1, SELENOT, TRA, RHOA, TRIP11, HSP90B1, MAP2K1, HSPA8, PTPN11, DNAJB14, NOX5, SRPRA, LGALS1, NSFL1C, G3BP2, GJA1, AGT, OPRM1, ACER1, ERMARD, TRPA1, ATP7A, NPLOC4, DEGS1, CASP1, EMC6, PDLIM1, EMC8, ABCC8, EEF1A1, MAPK3, NCK2, TRAF6, SCAMP5, SIRT2, SEC13, PCK1, BCL2L11, ERGIC2, CREBBP, BLZF1, SERPINE1, HSD11B1, ATL2, VRK2, C1S, RAB10, DGAT1, CCN2, DHCR24, PIGB, FICD, ATXN2, ATG9A, CRHR1, PLG, ARSA, CHRNE, OLR1, CAV3, TRPM4, SEC61B, KRT8, H2AX, SRI, ALDH3A2, SDHA, EGF, TOR1AIP1, KCNB1, F5, OXT, TMED2, TANGO2, PDIA4, PRKCD, HSPA9, ACE, REEP5, GRP, PTPN2, SLC6A4, HSPB1, SCN10A, ANKLE2, UFL1, HSPA1B, SYT2, ERN1, NOTCH2, DHX36, AGR2, DPAGT1, HIF1A, NOS2, ARL6IP5, TOR1B, LMAN1L, MAPK1, SEC61A1, VIM, FUS, NFKB1, ERAP2, HLA-DRB1, MAOB, HSPA2, ATP2A2, HLA-C, UGT1A5, NR1H3, GH1, UGGT2, DNAJC3, ANXA2, EXT1, SIRT3, CD74, DICER1, ATM, SLC8A1, HADHB, PDIA3, SHISA5, CD36, FKRP, CLCN1, STUB1, ALG2, ANK2, TMED1, KTN1, CREB1, MTDH, CDH1, GBA1, EDN1, TPM1, GOLGA2, MAN2B1, RAC1, SYNCRIP, LAMP1, RCN1, EIF2S1, CCDC88B, CDKN3, AGRN, HSD11B2, PMM2, CES1, UBE2G2, CLCC1, ATL3, IL1RN, ITPR3, GPAT3, NOL3, CERT1, BMP2, CCL4, PEX11B, ASL, BSCL2, EIF5A, NF1, AQP11, STK25, HRC, GFAP, NPY, PRDX2, FGFR4, MPO, PRDX4, QDPR, MYOC, PKM, STK39, UBXN8, PLCG1, MMP9, SSR2, KDR, KCNQ2, CDK5, GRAMD1B, PCSK9, PTP4A1, ENPP1, NUP210, MAN1B1, PPARGC1A, BDNF, HMGCLL1, ERP44, CALM3, HNF4A, TAPBPL, PRL, SPCS2, SCAP, CYP1A1, PTGS2, EEF1D, TFEB, ATR, NDUFS4, SEC24B, VAPB, DRD2, STAT3, GCH1, PPIA, UBXN4, C2CD2L, NAGLU, TLR2, ERP27, FKBP1B, ICAM1, SELENOK, LDLR, SLC9A1, GCLC, PIK3R1, ARFGAP2, TUSC3, SLN, ALG14, P3H1, EMC2, ATP5MK, KIF1C, EPM2A, DPM2, TBXAS1, SLC37A1, DAD1, SRC, TXNDC12, SEC24D, CDK2, ELOVL7, PLOD3, GBA2, IER3IP1, MPPE1, TRIB3, STT3B, DERL2, ATP2A1, SOD3, NIBAN1, HMOX1, SDF2L1, CUL3, PLD3, SCARA3, NCK1, RAB2A, CIRBP, AHCYL1, RNF186, SFTPC, TF, NR4A1, KDELR2, PTPN1, UGT1A9, WDR83OS, TRAPPC12, ALB, DNAJB2, P4HTM, CTH, BRSK2, KCNQ1, ORAI1, UBE2D3, ATP2A3, BBC3, SLC8A3, RARA, TMED7, TM7SF2, TMEM43, EIF2AK3, PARP1, PROC, ARSH, MCL1, KDELR3, NFE2L1, FKBP10, ARL6IP1, PTK2, LMAN2, RIC3, MDM2, UBE2D1, DGAT2, GABARAPL2, HGSNAT, ERLEC1, XDH, MAPK13, EP300, FURIN, TAP1, PIGS, SEC63, SGPP2, PDE5A, BCAP31, VCL, CREBRF, S100A1, PPP1R15A, LRPAP1, KPNA2, MAP3K5, CALU, SMPD1, PIK3R2, EDEM1, SOD2, EDEM2, COPG1, FAF2, VHL, UGT1A8, MARCHF6, UBA52, TP53, KCNH2, DCSTAMP, OXSR1, NACA, PURA, TG, PRNP, SOAT1, NDUFS8, GFPT1, YBX1, CTSB, RPS6KA3, CNR1, PDZD8, BACE1, DLAT, BAK1, PIGN, DST, EBP, NCLN, FN1, VKORC1, AFG3L2, ERP29, GSK3B, HSPA13, INSR, PRKDC, GORASP1, TESPA1, IL1B, PITPNM1, HTR2A, SLC25A1, CANX, CTNNB1, ERMP1, PITPNB, TAPBP, CREB3L4, JAGN1, IKBKG, CYB5A, TLR7, PNKD, KPNB1, AGER, CACNA1S, RNF139, UBXN2B, BET1, CAMK2G, BGLAP, ROCK1, CCK, EMC3, ALPP, COL7A1, TRAPPC5, HNRNPK, BOK, SGF29, HTR1A, RAB1B, STX5, CDH2, ATP1A3, AKAP6, NLRP1, F8, KMT2B, HP, UBE2J1, ACTA1, GANAB, UCHL1, TH, MEF2C, UBE2J2, STARD3, IL2, NHLRC1, HNRNPU, ATF6, GORASP2, LGALS3, GSTP1, DSPP, SEC22B, HLA-G, HSPG2, LIPC, SIL1, PDHA1, SREBF2, SMPD4, NOTCH1, DERL1, PPIF, MYH6, OPRD1, G6PC1, RTN3, SRPRB, PIGK, CALR, SUMF2, RPL10, UBQLN2, OPA1, HSPA6, CLGN, SEC31A, TAP2, LNPK, PARP16, LMNB1, NRAS, IGF2BP1, ZFYVE1, PPP3CA, EPO, CYB5R4, KCNJ11, TOR1AIP2, DYRK1A, ABCA1, ATL1, TBL2, INSIG1, VAPA, GOLPH3, UBL4A, TGFBR1, IL10, LGI4, NOS1AP, CDKN2A, BRCA2, ERO1A, POP1, SCYL1, RUVBL2, EPAS1, LAMA2, POGLUT2, ERN2, MR1, DERL3, SMPD2, TYR, EOGT, DDIT3, UQCRFS1, MYC, HSPA4, CEBPB, UBE2D2, TIA1, GPI, FASLG, DBH, UMOD, CDKN1A, MICB, JPH3, SLC4A1, RPTOR, ACSL3, MANF, PON1, COL2A1, DNAJB11, HSD17B10, BECN1, ATF6B, PINK1, USP9X, DHDDS, HTT, LPL, MAOA
Column: pone.0315582.s006.xlsx-Sheet1-Unnamed_1

Genes (13): SCP2, INSIG2, NUPR1, PDHB, EDN1, NOX4, NSDHL, NDUFS4, ACTC1, CP, DLAT, PTGIS, GJA1
Column: pone.0315582.s007.xlsx-Sheet1-Supple_Tab_4_The_degree_score_of_13_DE-ERSRGs

Paper: PMC11642931
